Paper: PMC11365344
Source: Rummagene, which extracts columns of genes from supplementary tables. Genes are given as human symbols even where the study used another organism, and not in the table's order.

Column: main.nxml-Table_3-Targets
Genes (6): SRC, MAPK3, PTGS2, EGFR, MMP9, AKT1

Column: mmc6.xlsx-compounds_and_targets-Unnamed_2
Genes (794): CA5A, BRS3, NAMPT, GUSB, ALOX12, PTP4A3, SLC6A11, GABRA3, NPY4R, PARP2, CTSB, CYP19A1, PCSK6, KISS1R, HCK, MMP7, CBFB, RORB, EPAS1, GRM2, RPS6KB1, TSPO, FEN1, PARP1, FAAH, HTR6, TTR, EPHB4, PTGER3, HTR2A, CXCR1, PTPRS, PLA2G1B, TDP1, KLK3, ADCY5, ERAP2, NPY5R, THRB, BIRC3, SIRT2, PTPA, CYP17A1, PTAFR, IRAK4, TYK2, CNR1, HIF1A, MTNR1B, TNKS2, BRAF, SCN10A, CTSE, GRM7, SLC13A5, HSP90B1, RXRB, CA14, RGS4, S1PR2, FCER2, PTPRA, OPRD1, MLX, GALR1, PGR, CBX7, MEN1, GHRL, FGFR3, PLK3, EPHA5, CYP27B1, ACKR3, ADRB2, PLK1, EP300, ITK, HDAC3, CLK2, GABRA5, KIF11, HTR3A, ACP1, RARA, TNF, ABCG2, VDR, EDNRB, S1PR5, YES1, CDC25B, SLC6A4, DNM1, MPO, GABRA2, IL6, MRGPRX1, MMP17, CAPN1, NPBWR1, CDK3, CYP3A4, CASP3, PPP2CA, BRDT, FLT3, GBA2, PRKCB, PTK2, GRK2, PLK2, DPP9, TYR, P2RY10, OXTR, PTGES, PI4KB, HDAC6, STK33, WEE1, TBXAS1, MAPK9, PSMB5, CYP2A6, ABCC9, FABP3, CPB1, EPHA4, SCN9A, XPNPEP2, ADK, APP, MIF, KDM2A, SQLE, HDAC1, NPFFR2, NMUR2, ABHD6, CA13, CSNK2A1, SLC1A3, MAPK10, ESRRA, PDE3B, DGAT1, ADRA2A, ALOX15B, TBXA2R, DHFR, CYP24A1, AR, CLK3, PORCN, ADORA3, ACE, GZMB, PLAU, PDGFRB, ALOX5, KDM4E, CYP26B1, CPA3, ADAM10, GPR174, DRD4, KCNA5, TAS2R31, BCL2A1, ABCB1, MYLK, HRH1, SLC6A13, ADORA2A, PLAT, SLC15A1, FPR2, GPBAR1, PLA2G2C, AKR1C2, KYNU, ALDH2, CPB2, PLEC, PPARG, EPHA2, NTSR1, PDE5A, FPR1, SCN2A, F3, NEK6, PIK3CG, WDR5, HPGD, PTGER4, HTR5A, IGF1R, CHRND, GRK6, CDK4, ST3GAL3, IKBKB, EPHX1, CACNA1B, GPR139, FASN, GRIA4, PAK1, PPARA, HDAC10, NR1H4, MC3R, ADRA1A, FGFR1, PDE7A, NR0B2, ROS1, BBOX1, HCRTR2, CPT1A, HSP90AB1, FABP5, KLK1, PDE9A, CHRM4, BDKRB1, HTR1A, TRAP1, ADRA1B, ALOX5AP, NTRK3, LYPLA1, SIGMAR1, IDO1, AKR1C4, CBR1, TYRO3, EDNRA, FDFT1, TGFBR2, DRD3, PDE4A, PON1, ALDH3A1, STS, PRKCH, CASP7, MET, PDE4D, PTPN11, AURKA, DRD2, CA3, NR1H3, HPGDS, HLA-A, GSK3A, JAK3, MC1R, NR3C1, EGLN1, PREP, RARG, NR1I2, S1PR1, BCHE, CMA1, SLC7A5, AGTR1, PRKCD, PTGER1, FUCA1, BRD3, SLC10A2, ADRA2C, REN, AVPR1A, DHCR7, BCL2, MTOR, XDH, SLC6A3, MAPK1, PHF8, HPN, IKBKE, THRA, OPRM1, SLC5A7, NAE1, SLC1A1, CA6, PYGL, DDO, DPP8, HMOX1, PKM, PGK1, ADORA2B, ADH1B, NLRP3, DUSP3, HTR7, KDM5B, KDM5C, TNKS, ADORA1, ESRRB, CPA1, SLC22A6, JAK2, PRKDC, CREBBP, CHRM2, PRSS1, EGFR, ALPL, LNPEP, GRM5, CBX4, STAT3, SLC5A2, PSMB9, SERPINA6, VEGFA, KCNA3, BHMT2, MMP14, C5AR1, PARP3, MAP3K20, GPR34, ABCC1, GPR55, LIMK1, PSMB8, CAPN2, LRRK2, CYP1B1, GRM3, JUN, CDK2, IL2, TACR1, KDM1A, ERN1, DAO, PIK3R1, TGM2, ADRA1D, CASP8, LSS, HTR1E, GDA, CTSS, NR3C2, PLA2G2A, ADH4, EPHX2, PTGIR, HCRTR1, CDK7, EPHA3, PTGS2, STAT1, HSD11B2, ARG1, CLK1, SLC5A4, HDAC2, XPNPEP1, BRD2, PRF1, EPHB2, ADAMTS5, PIK3CD, SLC22A12, CFTR, QPCT, CNR2, CHRM3, ADH1C, PLA2G10, TEK, ESR1, HRH2, GABRR1, UGT2B7, SIRT1, PIN1, AMY1A, GLRA1, RPS6KA2, ACP3, TYMS, DHODH, BCL2L1, PTPN6, PLA2G4A, NPFFR1, DNMT3A, CYP11B1, PRKCA, P2RX3, UTS2R, MKNK1, GPR119, KCNH2, ADRB1, CDC45, CYP11B2, BRD4, MAPK14, PPP1CA, PLA2G7, TRPM8, MGAM, SLC1A2, APOB, EPHB3, BRPF1, AOC3, MMP12, EGLN2, GRIN2B, GABBR1, CASR, CA12, SRD5A1, PDE4B, EPHA7, MDM4, GSK3B, PGD, CD81, FURIN, KDM4C, JAK1, RPS6KA1, CDK5, TACR2, SLC6A9, GHRHR, CHEK1, NOS2, NR1I3, TGFBR1, CTSC, FKBP1A, NOS1, CHRM5, MAP3K8, SMO, CA1, EIF2AK3, DPP7, ANPEP, BMP1, CXCR3, ADRB3, HAO1, TRHR, TPSAB1, CYP1A2, PEPD, PTGFR, F10, EPHB1, TRPA1, CHRNA7, NTSR2, HMGCR, CXCR4, SLC6A2, GCK, AXL, G6PD, LTB4R, MTTP, HSD17B1, MAPKAPK2, CA9, ENPEP, SYK, PTK2B, ADRA2B, AVPR2, F2R, CRHR1, CTSL, TOP2A, RXRG, FFAR4, P2RX7, CES2, APEX1, TUBB3, TRPV1, CCKAR, ERBB2, TLR9, CDC25C, HSP90AA1, BDKRB2, ELANE, ACVRL1, GNRHR, MAPK3, HCAR2, NOX4, PGA5, PDE8B, ST14, TNFRSF10A, PTPRC, EPHA1, PCSK7, CTSV, SLC5A1, NPC1L1, SRC, GALR2, SHBG, CHIA, GRM1, FABP1, PRKCE, PIM2, NTRK1, TNK2, MMP1, GRIA1, CAMK2B, CDC7, MERTK, GRIK3, IMPDH2, PFKFB3, INSR, HRAS, GRM6, HTR2C, PDE3A, CLK4, MAPT, BIRC2, SLC16A1, TKT, HTR1F, CTSH, GFPT1, MAPK13, LDLR, HRH3, NOD2, NAAA, RXRA, HDAC11, LYPLA2, RBP4, ESR2, SCARB1, MME, HTR1D, BUB1, PTPRF, F13A1, MCHR1, SRD5A2, PTGER2, SCN5A, ABL1, TUBB1, AHR, PDE10A, CTSF, RNPEP, CXCR2, AKR1C1, DPP4, NUAK1, CFD, PDE6A, MAPK8, MLNR, PANK3, MPG, CDK1, GRIA2, KCNK9, CTSD, SCD, ACHE, MMP8, MDM2, OAT, PGF, PAFAH1B2, HSD17B2, ADH1A, GLUL, DAPK1, SLC6A1, FLT4, LCK, KAT2B, PIM3, TBK1, KLKB1, SIRT3, TTK, PPIA, ACACB, POLA1, MMP2, CES1, PDE4C, GRM8, PIK3CB, PTGS1, HTR2B, XIAP, CDK9, ASAH1, CDK6, GRM4, XPO1, CDK8, VCP, MAOB, DRD1, CSF1R, CSNK1D, GLO1, AKR1A1, CYP2C9, ALK, TERT, MAP2K1, MAP2, OGA, TAAR1, PRKCG, PDK1, LIPE, MAOA, SREBF2, AKR1C3, CTSG, CHRM1, CYP2C19, GRIK2, ROCK1, S1PR3, NR1H2, FOLH1, TMPRSS6, CA5B, PKN1, PTPN2, IMPDH1, FLT1, PDF, CACNA2D1, CA7, ITGAL, TH, GRIK5, EPHA8, KIT, AMPD2, PTPN1, SLC10A1, HRH4, RET, HSD11B1, RPA1, NOD1, EPHA6, OPRK1, CASP1, MMP13, MMP3, TMIGD3, FUT7, KLK2, TOP1, FAP, CYP51A1, FFAR1, MC4R, CELA1, PIK3CA, DYRK1B, FABP4, CYP1A1, MCL1, AKT1, NEK2, IL6ST, SOAT1, BACE1, LDHB, GHSR, COXFA4, FBP1, TDP2, RORA, GCGR, GPR35, TTL, MGLL, F2, HTR1B, AURKB, FUT4, PNP, ROCK2, CCKBR, AKR1B1, AKR1B10, FABP2, RPS6KA3, CD38, MTNR1A, PGC, SLC6A12, PTGDR2, CACNA1H, DYRK1A, EIF4A1, CA2, POLB, RAF1, NTRK2, PRKCQ, CHRNA4, GRIK1, CCNT1, RORC, CTSK, ECE1, FYN, RARB, ABAT, TACR3, PDE2A, KDR, CCR1, HDAC4, PABPC1, HLA-DRB1, ALOX15, ST6GAL1, ELOVL6, NQO2, CYP26A1, GABRA1, MAP3K14, GBA1, HSD17B3, LAP3, CA4, PARP10, MAP3K5, EPHB6, ADAM17, PIM1, LTA4H, HSD17B7, PLG, HDAC8, KMO, LIMK2, GRB2, HGFAC, ERCC5, KCNK3, CYP2D6, CHEK2, MST1R, SLC27A1, SHH, MAPK11, EZR, ADAMTS4, ODC1, IDH1, PPARD, CDC25A, MMP9, GSTK1

Column: mmc6.xlsx-CHYS-related_targets-Unnamed_1
Genes (793): SHH, DPP7, AVPR2, GRM4, ADORA2B, C5AR1, PRKCA, TNKS, UTS2R, ALOX15B, DDO, FFAR4, ADRB1, SIRT3, BIRC2, ECE1, GPBAR1, XPO1, GBA1, MAPK14, HSD11B2, PTGDR2, DRD4, TNF, SCN10A, LSS, CASR, CSF1R, QPCT, LTB4R, F2R, FABP4, NOD1, PABPC1, SLC10A1, TNKS2, PTGFR, P2RY10, KLK1, EPHA8, RPS6KA2, DRD1, DNM1, BRS3, AKR1C4, KDM1A, SLC6A4, DNMT3A, ALOX5, TRPM8, GRM5, DPP4, CCNT1, GSK3B, SLC1A2, MC4R, HSP90B1, CBX7, SYK, CPT1A, SIRT1, GBA2, PRKCH, GCK, SRD5A2, NEK6, MCL1, MMP12, HSD17B7, HSD17B2, CACNA1B, CCKAR, CDK8, MDM4, CA12, PSMB9, RNPEP, TBXAS1, ABCC1, STAT1, GRM6, TRPV1, ALOX15, CYP2D6, PTGIR, KMO, GNRHR, HSP90AB1, MAPK9, TOP2A, ADRA2B, LYPLA2, BDKRB2, TEK, MTNR1B, RARB, SLC15A1, MGAM, MAPK13, PTPN1, ADAMTS5, CHRM4, SLC7A5, GPR34, CBR1, NTRK2, TACR2, REN, RPS6KA1, GRIA1, NQO2, HTR1A, CXCR3, PLAU, TLR9, AVPR1A, HTR3A, MMP14, SERPINA6, TAAR1, HPN, CYP2C19, AXL, AKT1, INSR, RXRB, HPGD, VDR, TBXA2R, CHRM2, KYNU, LNPEP, IDO1, UGT2B7, CELA1, PANK3, THRB, PGA5, JUN, HSP90AA1, HDAC1, LCK, BIRC3, HPGDS, TERT, ST14, ADRA2A, FLT3, FBP1, RPS6KB1, PDGFRB, HTR1E, NPY5R, PRKCD, APEX1, BRAF, NMUR2, CHRNA7, EPAS1, SLC6A3, SLC10A2, PTAFR, PLG, DUSP3, PLAT, ABCC9, ACKR3, NR0B2, DGAT1, AHR, ITGAL, BCL2A1, SLC27A1, CDC25A, HDAC10, PGC, HCRTR2, SLC22A6, NTSR2, HRH1, ADH4, FGFR1, HTR1B, PRKCB, FUT7, PCSK6, PTPRF, EPHA7, BRD4, GPR119, CACNA2D1, CREBBP, MAOA, NOS2, CTSF, ALK, CRHR1, FOLH1, AOC3, NOS1, DYRK1A, HRH2, ALDH2, TKT, GLUL, EPHA3, HLA-A, GUSB, NOX4, CHEK1, TUBB1, S1PR3, ITK, KIT, CYP27B1, S1PR2, FABP5, PARP10, ABCB1, NOD2, OPRM1, JAK2, PDE3A, ROCK1, ESRRA, G6PD, FKBP1A, HGFAC, AKR1B1, CDK4, PEPD, IKBKE, LAP3, PIK3R1, PSMB8, PARP2, PDE7A, GHRHR, ADAMTS4, GPR35, PTK2, ESR2, EDNRA, ALDH3A1, KLK2, CDC25B, RORC, CTSC, SLC16A1, PTK2B, MAP2K1, OPRK1, MPO, GRK6, MAPT, PRKCQ, ANPEP, GABRA2, GZMB, CXCR2, MAP3K8, MAOB, CA13, NAE1, CA5A, JAK1, FYN, HTR1D, NLRP3, CLK2, CPB2, CA9, HTR2B, SLC5A2, PLA2G2C, RARA, GRM2, KCNH2, PGR, ASAH1, ADRB2, SIGMAR1, PRF1, TYMS, KISS1R, CBX4, CLK3, CDC7, CDC45, CMA1, PIM3, HDAC8, MAPK11, CYP19A1, SREBF2, BRDT, AURKB, NR1H2, TTL, CYP26B1, GABBR1, MAPKAPK2, GRIK3, PLA2G10, APP, BCHE, TDP1, EGLN1, CPB1, ADRA1B, FGFR3, HTR2A, SMO, GRM7, PAK1, PIN1, MAPK8, CES1, ERAP2, CA7, KIF11, IDH1, EPHB2, BRD2, BBOX1, FABP1, GHRL, MME, FEN1, DRD2, NR1H4, IMPDH2, TPSAB1, BCL2, CTSV, PLK2, GALR2, CHRM5, TNFRSF10A, PTP4A3, CHIA, CDK6, BRPF1, CCR1, RXRG, PKM, SLC6A12, PDE5A, FASN, HSD11B1, STK33, CYP1A2, HDAC11, MYLK, BMP1, RGS4, PNP, ST3GAL3, MMP13, GLO1, CTSG, SHBG, EPHA4, PTGS1, ACP3, VEGFA, FPR2, CTSK, MTTP, NAAA, AMY1A, CHRNA4, MMP9, CAMK2B, ADORA3, EPHB6, ERCC5, GRIA4, NPBWR1, MPG, MMP3, CAPN1, SRD5A1, MRGPRX1, MDM2, NR1H3, MAP3K20, PGK1, TSPO, CDK9, SCD, ADH1B, MAPK1, PTGER1, MMP2, FABP2, EPHX2, PPARA, PLEC, TACR3, ADRA1D, SLC22A12, ABCG2, CDC25C, PLA2G1B, PTPRC, PTPA, BRD3, GRM1, ABAT, PDE8B, HTR5A, ST6GAL1, RORB, HTR2C, GRK2, ADRA1A, IRAK4, LIMK2, FAP, AKR1C2, KDM2A, NPC1L1, TTR, EGLN2, CNR1, PTGER3, PTGER4, CDK3, CD81, SCARB1, CDK7, CFD, CASP1, ROCK2, ESRRB, HTR6, OGA, CPA1, CNR2, CXCR4, RET, TMIGD3, GPR55, PRSS1, GSK3A, MAPK10, PGF, XIAP, NTSR1, EPHA2, MC1R, KCNA3, EIF4A1, MLX, PARP3, FABP3, F13A1, CASP3, MGLL, SCN2A, MC3R, HSD17B3, PARP1, GRIK1, PPP1CA, S1PR1, EPHB1, LDLR, CYP2A6, TUBB3, APOB, ODC1, SLC6A11, HDAC3, IL6ST, VCP, PORCN, GLRA1, NPFFR1, IKBKB, NEK2, PRKCE, HAO1, SIRT2, DAPK1, CFTR, CLK1, CHRND, GABRA5, GRIN2B, LRRK2, TRPA1, AKR1A1, SLC1A3, CA6, ADORA1, AKR1C3, SLC6A9, S1PR5, GSTK1, PDE3B, ACACB, OXTR, AR, KLKB1, PLK3, PIM1, DPP9, IL6, EZR, DYRK1B, PGD, ADRA2C, AGTR1, XDH, TGM2, CPA3, EDNRB, CAPN2, ALOX12, MAP3K5, PDE2A, PLA2G2A, CDK5, PLA2G7, ESR1, MMP17, HTR1F, CYP1A1, MAPK3, XPNPEP2, FUT4, ENPEP, CYP24A1, PTGES, CBFB, FFAR1, PPIA, KCNA5, HRH3, RBP4, XPNPEP1, PPARD, BUB1, EP300, FURIN, NUAK1, PTGS2, PKN1, ACVRL1, GDA, PIK3CB, PDK1, ALOX5AP, PYGL, EPHX1, CLK4, HMGCR, CYP51A1, LIMK1, NR3C2, CCKBR, NR1I2, AKR1C1, GRIK2, SLC5A4, SQLE, PPARG, PTPRA, NR1I3, HTR7, TTK, KDM4C, SLC5A7, TYK2, NAMPT, TGFBR1, KCNK3, EGFR, CA4, SLC5A1, FLT1, MLNR, HSD17B1, YES1, HDAC4, CXCR1, CTSH, SOAT1, PTPRS, CYP11B2, CYP1B1, LDHB, PREP, CYP26A1, GRIK5, HRH4, TRAP1, ARG1, PTPN11, GABRA1, PIM2, ADCY5, PLA2G4A, TOP1, IL2, MERTK, STS, SLC6A13, HDAC2, OAT, SLC6A1, GABRA3, EPHB3, TYRO3, PCSK7, CYP11B1, PSMB5, PDE9A, EIF2AK3, ADRB3, SCN5A, TACR1, TYR, BHMT2, PDE6A, CACNA1H, SLC6A2, AURKA, KDM5C, RPS6KA3, MTOR, ADAM10, TDP2, CTSD, GRM3, ADORA2A, ELOVL6, FUCA1, CSNK1D, DHODH, FAAH, SLC13A5, F2, IGF1R, EPHB4, SCN9A, MMP8, PIK3CD, ABHD6, CA3, DPP8, ABL1, COXFA4, PTPN2, PDE4B, HLA-DRB1, BDKRB1, PRKDC, TGFBR2, ERN1, GPR174, TNK2, GRM8, CTSS, CHRM3, MEN1, MET, POLA1, GRIA2, RORA, PTGER2, CDK2, TBK1, LIPE, GFPT1, HIF1A, RPA1, LYPLA1, MMP1, CSNK2A1, THRA, CYP2C9, BACE1, KDR, AMPD2, GHSR, PDE4A, WEE1, KDM5B, CA14, F10, NR3C1, DHFR, P2RX7, PAFAH1B2, CA2, DAO, PIK3CA, RXRA, MAP2, PTPN6, HCAR2, AKR1B10, KLK3, DHCR7, NPY4R, SLC1A1, ALPL, FLT4, ADH1A, ADH1C, PHF8, CA5B, TH, PDF, KCNK9, MAP3K14, CASP8, MST1R, TAS2R31, P2RX3, CES2, PON1, OPRD1, IMPDH1, GALR1, CTSL, HCK, STAT3, MKNK1, BCL2L1, CASP7, FPR1, PIK3CG, DRD3, KDM4E, GPR139, EPHA6, RAF1, KAT2B, MIF, MCHR1, PDE4D, CTSB, EPHA1, ADK, TRHR, ROS1, CHEK2, JAK3, CHRM1, NPFFR2, HRAS, ELANE, WDR5, GCGR, HMOX1, FCER2, ACE, HDAC6, PDE4C, GRB2, ERBB2, ACP1, MMP7, PRKCG, CYP3A4, FDFT1, PFKFB3, RARG, MTNR1A, EPHA5, PI4KB, TMPRSS6, POLB, ADAM17, F3, HCRTR1, CA1, PPP2CA, CDK1, CTSE, GABRR1, PLK1, CYP17A1, ACHE, NTRK1, NTRK3, CD38, PDE10A, LTA4H

Column: mmc6.xlsx-renal_fibrosis-related_targets-Renal_fibrosis-related_targets
Genes (1702): ITGA8, WFS1, CA9, PARP1, NONO, NEDD9, PSMD11, PTGS2, SF3B2, IL9, BMP2, HSPA4, BBS5, FYN, HAMP, CDKN1B, ALMS1, BCS1L, CSF3, TGFBR2, SUCLA2, TXNDC15, SFTPA2, MUC5AC, IL15, TNPO3, RPS20, XRCC1, HDAC2, ATRX, GNAS, VCAM1, PSMA1, ATP12A, CCN4, MMP12, BLK, PDGFRB, SLC12A2, AFF3, REN, SDHA, CXCL16, ELOB, CCL2, SLC36A1, LBR, BBS12, PIEZO2, RPS26, ATP8B1, HSPB1, TGFB3, CR1, PEX12, ZEB1, CD80, NKX2-5, UQCRB, GCK, MYLK, KMT2D, ADM, EXOC5, TFE3, MAGI2, MYH7, FIP1L1, CD9, DNASE1L3, ABCC2, EDN1, SPINK1, VIP, EPO, SERPINE1, ELN, DAAM2, EPAS1, BCAR1, PDX1, TMCO1, SEC24C, CAV1, ABCC4, CCR6, GSTM3, SOCS1, NF1, BMP7, RYR1, MYH11, BGLAP, CASR, ADORA2B, CX3CR1, LEP, TCF7L2, ABCB4, AHSA1, NPPA, SHOC2, LIPA, NDUFS7, ACTN4, CDC42, LPO, DVL3, FCGR3B, MASP2, NPC2, HLA-DQB1, GLS, KIF21A, HPS1, HNF1B, PDGFB, CLCN5, TNFSF13B, STX1A, LOXL2, DLL1, SLC7A7, THBS1, IL1RN, GUCA2A, MEFV, USP53, COL4A4, CEP290, STING1, PITX2, ETFB, NDUFS2, TSC1, FUZ, HSPA1A, GLI3, RASSF1, MT-ND3, TKT, IGFBP3, DNMT3A, APOL1, BRD4, TMEM138, DKK1, PTK2, CD163, FANCC, ETFDH, INTU, PSMA8, FAH, LAMA3, CEL, NUP205, PRKCA, PIK3C2A, KLF15, EDN3, FOLH1, TREX1, STK11, GLA, SLC51A, POLD1, RPL36A-HNRNPH2, SLC34A1, KIAA0753, ANO5, PTH, CD86, PLXND1, CMA1, IFT88, ANXA2, DNAJC5, IL6R, MDH2, MUC6, SDCCAG8, UFD1, MKI67, COL1A2, KYNU, STAT1, ALG5, SYVN1, NAGLU, STXBP1, DPP4, KDM4C, COQ2, CBY1, TMEM237, FCGR2B, PSMB2, GSR, SP1, VIPAS39, FAN1, RPL15, SMARCC2, PPARGC1A, TJP1, BNC2, ZEB2, LACTB, PRODH, PNLIP, B2M, ITGA6, SHH, SLC22A5, RNASE3, PLA2G7, KRT19, PEX13, CEP120, NUP107, RLIG1, BDNF, FASLG, MICALL2, ASS1, VCL, ARL13B, SGPL1, TNFSF11, IFRD1, GSTT1, CLIP2, CYP3A5, PYGL, ADCY10, PLAUR, IL1A, NFKB1, VDR, MECP2, AKAP13, JAK1, TUBB2A, VCP, DEFB4A, TCTN1, FLT3, FBXW7, CLCNKB, CILK1, FLT1, DNAJA1, MAFB, TBX1, RPS27A, GUSB, SIRT1, MAPK1, TNFRSF1B, CASP10, C4B, APOE, HJV, POLG, GCDH, S100A12, SCGB1A1, AURKA, DERL1, MMP8, TNFRSF10B, MMP7, DYNC2I1, KIRREL1, TLR5, RASGRP1, GON7, PTGS1, CSPP1, SLC2A1, NOTCH3, RBSN, CDH16, GLIS2, FGFR3, AHSG, TXN, CYP27B1, CALCA, THBD, PEX11B, GOPC, REST, CHN1, MT-ND1, WDR35, IL18, BICC1, PSMB1, ETFA, SFTPC, EPX, LGALS3, WNT9B, ERAP1, CDKN2B, MIOX, IL1B, COG6, ETV6, REV3L, EIF4EBP1, SFRP1, DTNBP1, TGIF1, NTS, VTN, PIK3CG, GPC4, CASP8, ATP6V1B1, PLG, MBL2, STX16, THY1, IFT172, MDM2, SLC9A3, NPY, GPX3, MAP3K7, TFR2, TGFB1, SERPINB7, PDGFA, SOD2, PRKD1, TMEM107, EZH2, IFIH1, IL3, CTLA4, CHI3L1, NHERF2, CD274, KIF24, DCTN4, ABL1, ADGRG2, LOX, PDCD1, ADAMTS13, ACTG2, CLTRN, EDNRB, CEACAM6, HMGB1, PTEN, GATA3, USH2A, SLC37A4, PSMB4, CXCL5, NAMPT, JUN, CANX, SLC25A11, LMNA, MRPS22, CXCR1, ACP5, NR1H4, CXCL9, WDPCP, VANGL1, GC, IDO1, AKT2, TLR3, TTR, CD79A, AGT, S100A8, POSTN, MICA, ITGB1, PRSS1, SLC22A6, ACADVL, HS6ST1, STAT5B, THG1L, HPRT1, VEGFD, LCAT, RFX6, IL2RB, TWIST1, PCK2, TYMS, SLC51B, BECN1, PSMD1, ANGPT1, NR0B1, GLI1, NEK8, CLCN3, MPL, MTX2, ZNF148, CCN1, SDHD, CCR2, SNAI1, IFT52, RMND1, ANTXR1, SHROOM3, BLOC1S6, BLOC1S5, MT-ND2, PKD2, MAP2K1, GALNT3, GRK2, ATP6V0A4, SOX11, ARL3, TLR9, CA4, RAB11A, CDK4, RAB8A, SALL4, PEX19, SLC5A4, GDF15, PVALB, FLNB, OFD1, TGFA, EXT2, PPP3CA, CD151, FXYD2, IFT74, TIMP2, TCN2, CEP41, GSN, RGCC, SUFU, IGF2R, TUBB2B, CD36, PAX6, MRE11, TGFB2, PODXL, C12orf57, IL2, LAMB3, CLEC7A, FAM20C, IGF1, HSD11B2, SLPI, NPPB, GAL3ST1, TYMP, CUL3, WDR4, WNT3, ANXA5, NR3C1, KCNJ10, NEK9, PEX6, BLM, POLE, FBN1, GLIS3, DDR1, EWSR1, PKHD1, RPGRIP1, TFAP2A, PIK3CA, PRKCZ, CXCL12, STAT6, STXBP2, TF, CAMP, CLCA1, ADAM17, IRAK1, PBX1, MYOD1, TXNRD2, ABCG2, SLC12A3, IL12B, DNAJB1, VPS37D, DHCR24, FARSB, ELOC, IL2RA, INPP5E, ARSB, MGP, SOST, UMOD, TTC21B, SLC26A3, GLI2, NODAL, CTSG, CXCR4, ITPR3, COMT, SDHC, CP, AGXT, EBF3, VEGFC, IL4, STN1, CFH, TP53, KRT7, BBS10, FOXE3, TNXB, HPS4, PEX3, LAGE3, HIF1A, CPLANE1, CCL3, INSR, ABCC6, SLC26A6, MT-CO3, NUP133, MAX, B3GAT1, POU6F2, AOC1, ANXA6, IFT140, ACE, COL18A1, PLCE1, SDHB, MAPK10, KIAA0586, IFNG, DNAJC30, FCGR2A, BCL7B, ENO2, TCTN2, OSGEP, DYRK1A, KCNJ11, FLCN, SMAD3, CFHR5, DICER1, MIP, KNG1, CSK, CLTC, SLC30A7, DEFB1, ALDOA, SCT, BAX, IL10, FANCD2, RECQL4, IL7, KRT13, CD46, MST1R, GBA1, RHOA, BRIP1, TRPM3, NEUROD1, KATNIP, C2CD3, GJA1, ACTA2, ARHGDIA, BSG, ALG1, HFE, CCL17, HAX1, DVL2, ASL, NSD2, ADORA2A, IGF1R, PGK1, SEC61A1, DERL2, SF3B1, TPR, PNPLA6, APEX1, PYGM, AGL, CELA3B, GATA4, ANO1, DMBT1, SFTPA1, CCL4, NKX2-1, LRP5, ARL6, UBC, EGR1, NDUFS4, MT-ND4, BIRC3, ABCF2, FLT4, SEMA4D, KRT18, ATP6AP2, SFRP4, RELA, DYNC2H1, SRY, NOS2, PROKR2, SLC7A9, SLC13A1, CAPN10, EIF2AK3, SLC41A1, POT1, FH, ENG, TLR2, RRM2B, GPR35, SCN4A, LRP4, MED12, CFB, GCG, TMEM260, COL2A1, ENPP1, RBX1, PHKG2, CCL11, DCN, CREBBP, ERCC6, INVS, COPA, SLC6A19, HOXD13, IL5, SLC29A3, SH2B3, CFTR, STUB1, TCF21, HMGCR, NHLRC2, BMPR1A, HPS5, NF2, RAD21, CTCF, LAMA5, HDAC8, MEN1, PEX5, CREB1, VDAC1, AGK, FAM149B1, ATP1A1, FGF23, CLU, SLC5A1, HSD17B4, TRB, CASP9, IL12A, PSMB3, TNFSF10, TLR4, IRS1, KDR, TNNT2, DPP9, PRL, KIF3B, HDAC6, DZIP1L, PRKCSH, ZDHHC24, CST3, APPL1, PKM, XBP1, RCBTB1, ERLIN2, ENPP2, RET, ADD1, HLA-G, KRAS, TUBB1, PSME2, PSMC4, MSLN, PHOX2A, SELE, GTF2IRD2, RHO, KL, KANSL1, UNC45A, SFTPB, EIF2AK4, ITGB4, CXCL2, SCN5A, SLC22A12, GTF2IRD1, HOXA13, FKBP6, AFP, TPMT, SMARCAL1, EMP2, MMP14, GAPDH, CDH2, PROM1, MB, FLII, MAPK8, NUP93, SNCA, POMC, CYP1A2, IFNA2, LTBP1, PATJ, IL33, BBS9, IL17A, SLC12A4, UTS2, LAMP1, SLC26A9, NEDD4L, EPRS1, AMBP, IFT27, PRMT7, FIBP, TMEM127, ROR2, CHRM3, FGA, MKKS, ARHGAP24, COQ6, AVP, ADA, DNAJB11, TERT, CYP1A1, TMEM218, LARS1, TUBB3, PKD1L1, U2AF1, CXCR3, SLC13A2, NFE2L2, JAG1, PI3, TMEM17, EYA1, LPIN1, WNT7B, AKR1D1, TALDO1, IGFBP7, NPPC, TGM2, TNFAIP3, PDPN, COL4A1, SOCS3, CDKN3, CLCNKA, KITLG, TYR, CXCR2, ACVRL1, TMEM231, RB1, ANGPT2, PCSK9, TEK, GREM1, CCBE1, RFC2, ALDOB, NAA10, CHUK, PCK1, BIRC5, CD40LG, PSMA3, DAB2, PON1, FLNC, SMAD4, TOGARAM1, RPS24, LIMK1, HNF4A, DSTYK, GTF2I, SPARC, LDHA, C4A, KDM6A, APRT, VPS45, ITGA3, NOS1, CUBN, DSP, FANCE, IFT20, MAPK3, IARS1, RPL5, NDUFAF6, FGFR2, FLRT3, PRF1, UTP4, TERF1, ATP7A, GPC3, PDE6D, TRPV4, HLA-DRB1, CETP, SLC30A9, HMGA2, THPO, TRIP11, REG3A, CD14, SLC34A3, DDAH2, BUD23, CA12, SGK1, DIPK1A, IFT43, IL1R1, COL3A1, SURF1, PIGY, NOP10, MST1, ANXA1, APOA1, ERBB2, ESCO2, B9D2, DHCR7, PSMD12, GAS6, EDNRA, PTPN11, MUTYH, TLR7, ATP6V1B2, PRKCB, MUC1, SLC25A13, MMP1, XRCC2, FURIN, HLA-C, CDKN1C, CYP1B1, EGLN3, PMS2, CFI, MT-CO1, SLC17A1, SERPINA3, WNT4, TNFRSF11B, KIF17, SCAPER, SREBF1, APC, IFNA1, EP300, C5, CCL18, SEC23B, KIF12, PSMC6, NRIP1, PTPN22, MAGED2, MARS1, TFRC, NAT2, IL13RA2, SETBP1, FOXC1, SLC67A1, NUP85, XIAP, DVL1, ELP1, WDR73, SLC4A1, SKI, FAM20A, PEX16, PGF, BLOC1S1, NBEAL2, LPA, KCNJ1, STRA6, ARG2, LTA, HSPD1, GRP, JMJD1C, CEP19, SYNPO, BTNL2, GCLC, NPHP1, PHKB, ASXL1, SCO2, SMAD2, HLA-DPA1, RARB, CYP17A1, CCR1, MPI, NOS1AP, PHKA2, PRKACA, VPS33A, PARN, P2RY2, MAD2L2, TULP3, HNF1A, C1QBP, SDHAF2, FOXD1, GHRL, KIAA0319L, KAT6B, VMA12, CXCL1, VANGL2, PSMA4, SELL, HMOX1, KIRREL2, PSMB5, CYCS, PRKG1, ALB, SFTPD, CCR7, SMC3, STAT4, TRIM32, DACT1, PLIN2, NEK1, SOX17, F2RL1, FGF7, TINF2, AP3B1, ATP6AP1, RETN, RPL11, FGFR1, HLA-DPB1, INF2, ACTG1, SLC4A7, P2RX7, RHEB, MTMR10, ABCD3, PGM1, PRDX1, PHGDH, PSMD7, BMP4, RBPJ, HP, ZCCHC8, PRSS8, PSMD4, AXIN1, PSMA6, SOD3, TCTN3, CDH1, SCARB2, APOB, ITGAM, F3, KCNQ1, DYNC2LI1, SLC34A2, PEX26, TTN, BBIP1, FANCM, TMEM270, HOGA1, TLR1, PSMD14, NCF1, SRF, LDLR, MMP2, CLDN7, COLEC11, PI4KA, SLC26A8, COQ8B, FADD, CCL22, BMPR2, PTX3, MAPK14, HAVCR2, SLC22A11, SAA1, TOM1, WDR11, ACE2, HLA-A, CD4, HLA-B, F2R, GH1, PECAM1, GJC1, MT-ATP6, CALR, AXIN2, MYD88, HPS6, PAX4, BRCA2, SLC2A9, CCL26, PSMA2, ALDH2, NUP160, F2, SPECC1L, WNK4, HBA2, RUNX2, MYO1E, KIF1B, DGUOK, RPA1, CEACAM3, MT-CYB, FLNA, APOA4, KCTD1, IFNGR1, CCR4, MUC3A, TAC1, TAP1, FANCI, MAP2K2, CD28, PDP1, ALG8, GJB1, TET2, PXDN, CHD7, SRC, KIF3A, BBS4, SERPINH1, HSPE1, NTRK3, CDKN1A, CFHR1, SEC61B, ALPL, MPV17, COL4A5, FANCB, IFNL3, PEX1, BAP1, KCNN4, CSF1, UPK3A, CFHR2, TP53RK, HSP90AA1, VEGFA, RTEL1, ACTC1, RAD51, MTOR, AKR1B1, RAB11B, BBS2, IGFBP5, HSPH1, BRCA1, WNT5A, MUC7, TOLLIP, DYNC2I2, RAD51C, CCN2, FN1, MIF, CD34, EGFR, YWHAE, DKC1, GBE1, RBP4, NLRC4, ASTN2, GATAD1, CASP1, PLXNC1, PSMC3, TP63, BIRC7, FAS, FRAS1, IL6, TNNI3, CCP110, HGF, TNFRSF1A, SARS2, TRPM6, EPCAM, MYO5B, EPOR, FANCA, ZMYM2, SLC17A3, MLH1, CSF2, PDZK1, TCF4, ACD, HYLS1, SLIT2, TNF, NHP2, LYZ, IL6ST, APOA2, SKIL, CEP83, HIF1AN, FOXP3, GSTP1, CALB2, SMAD7, G6PC3, PKD1, AQP5, UQCC2, COL4A3, NPNT, SPRY2, AMN, HPS3, TOP2A, PLAU, S100A1, KEAP1, CEP104, SP3, WRAP53, AIP, EVC, KRT20, HSPA8, BCL2L1, CTNNA1, CD2AP, CD8A, COL1A1, YY1, PTGIR, PRKX, SLC26A4, CA2, ADORA1, ELANE, SLC3A1, ROBO1, CR2, SETD2, TRPC6, ZMPSTE24, DROSHA, VWF, TUBB, RAC1, HABP2, MUC4, SSTR3, GRHPR, CDC73, TBX4, PSMC2, OCLN, IGFBP2, KCNJ2, FABP1, PSMD2, SPHK1, SOX4, AGTR1, RAF1, LZTFL1, ENPEP, GNB1, SLC40A1, LMOD1, F5, MTTP, GZMB, RNF5, CCNB1, BCR, WDR19, MSH6, TRIM21, EGLN1, DCDC2, SCNN1B, MAPKBP1, ENTPD1, TRAP1, ALOX5, TGFBR1, PAH, DNASE2, PTPRO, TNFSF15, CCDC28B, CLCN7, ATP11A, IL9R, NR3C2, ARFGEF1, CXCL8, SOSTDC1, ELAVL1, SPTAN1, NOTCH4, HDAC4, MLXIPL, BRAF, A2M, SP110, DNASE1, CEBPB, DNAH8, TUBA1A, PSMC5, MUC5B, AHI1, PSMB8, ARNT, LPL, XPNPEP3, EZR, ADCYAP1, SLC12A1, UBE2J1, ERLIN1, LRRC37A2, RAB5A, LAMC2, PROK2, CRP, ACOX2, EHF, MXRA5, COL7A1, TJP2, ZIC3, MTHFR, CRYAB, CLCN2, SLC6A20, TNFRSF10A, S100A9, ASAH1, DIS3L2, CTC1, PSMD3, CCK, DNMT1, ARAF, EMX2, MYOCD, GDNF, ADA2, AKT1, INS, IRX2, IGFBP1, SLC22A2, ANOS1, CTSD, SLC22A1, KLF11, LRRC56, SMO, EPHX1, COL25A1, C1QA, CCN3, KLHL3, CYP24A1, TTC8, SST, OGG1, SCNN1G, SOD1, SCTR, COL4A6, ATF6, NOTCH1, PLA2R1, MMP3, APOC3, AKT3, LHX1, ADIPOQ, IFT54, NHERF1, NR1I3, CC2D2A, CLDN2, PIBF1, TRIM28, PMM2, LBP, MKS1, ICOSLG, AQP3, CTNS, BSND, NRAS, ABCB1, HSPG2, ALG9, STC1, PRKG2, PRKCD, ARG1, SQSTM1, FGF2, BAZ1B, CASP3, FANCG, PLEC, CPT2, LMTK2, PAX2, TBC1D8B, HRAS, ILK, IFT122, C11orf65, TBL2, GNRH1, LAMP2, EHHADH, FOS, CHGA, ANPEP, EIF4H, AR, PRTN3, CLCA4, IRF5, BMP6, GJB2, SMPD1, CCND1, NIPBL, PLIN1, RAPGEF3, HLA-DQA1, CEP89, IFT81, DLL4, RPS19, PSMA7, AVPR2, ADAMTSL1, CFAP418, SLC17A5, LMX1B, DEFB103B, MYH6, SIX1, PC, SERPINC1, CHRNA3, KIF7, NR5A1, VPS33B, YAP1, IGF2, NOTCH2, EXOC4, PEX10, NTRK1, MASP1, SPINT2, LTF, KRT8, AGTR2, SLX4, SOX9, FGF10, ALAD, ADRB2, BPI, MMACHC, EGF, NEU1, ATM, FHIT, ETS1, RARA, ANKS6, TUG1, KCNK3, GAA, HPSE, XDH, CD44, WT1, CCR5, CORIN, IL13, GUCY2C, MT-ND5, POR, DYNLT2B, FAM13A, HBB, ANLN, RREB1, CLDN16, WNK1, DMD, GGT1, TOP1, CYP11B1, MYC, AQP2, SOX18, BCL2, NOS3, SELP, AFG2B, PTCH1, IFT46, SIX2, DDIT3, G6PD, CDKN2A, CLPS, ICAM1, CYP3A4, TSC2, NCAPG2, IFT56, LAMB2, PRKAR1A, PCNA, KCNJ5, SMARCA4, CD40, CYS1, BMP1, SLC12A7, BBS1, FGF1, AGER, CTNNB1, OCRL, SLC4A4, GNA11, STAT3, SLC2A2, MET, TMEM216, LIG4, VIM, GSTM1, IFT80, METTL27, PTPRC, VHL, TIMP1, BBS7, ATP7B, IFT57, GATM, GPT, DCHS1, SCNN1A, TMEM67, MYRF, NOX4, ACTB, CYP2D6, ABCB11, PNPLA3, PDGFRA, GEMIN4, MT-ND6, GANAB, TSLP, MFN2, CADM1, PEX2, ABCG5, ATF2, NOD2, GALK1, WDR72, PTHLH, DES, G6PC1, MITF, LRP2, LEPR, C3, NDUFAF3, ARMC9, KIT, NBN, ABCC8, SLC6A14, UROD, SEMA3A, FLI1, HSPA5, MMUT, DEFA1, ADCY6, PKHD1L1, CSF1R, PEX14, LCN2, PPARA, EVC2, RPGR, AXL, IL12RB1, GPD1, PPARG, MMP9, MCAM, SERPINB1, KLK1, WNT11, AQP4, SKIC2, STAR, AQP1, ESR1, GATA1, SLC11A1, FGF8, NPHP4, KANK1, SERPINA1, MBTPS2, HS2ST1, S100A4, FOXI1, RPGRIP1L, CLDN10, PSMA5, TRIM8, LPAR1, TFEB, USP9X, SKIC3, ZNF423, IQCB1, LEMD3, CCL5, TIMP3, CRYAA, SERPINF2, IDH1, SLC15A2, ITGB3, ERN1, TCIRG1, CAT, TPRKB, PLAT, SEC63, SPP1, CLCN1, NPHS1, CXCL10, SDC1, SLC5A2, PLA2G4A, C12orf60, ABCC1, BUB1B, MYH9, MT-CO2, CPT1A, NPHS2, AMFR, MPO, NPM1, PTRH2, CYP2E1, RPL35A, CYP11B2, H2AC18, AKAP1, CFLAR, ZNF699, MRC1, PLA2G2A, B9D1, ALK, PGR, NLRP3, TRPV5, PHEX, JAK2, PSMD8, HAVCR1, CRB2, CEP164, PTH1R, CBS, NPHP3, ABCA3, MME

Column: mmc6.xlsx-drug-disease_targets-237_disease-drug_common_targets
Genes (237): PSMB8, EP300, VEGFA, DPP9, LDLR, CA2, CPT1A, AVPR2, FOLH1, NR3C1, CYP17A1, PYGL, FLT3, RAF1, PLA2G4A, MMP8, KDM4C, SLC22A6, TRAP1, EGFR, HIF1A, PKM, BCL2, ALPL, ALK, IL2, PTPRC, TUBB3, NTRK1, DPP4, PRF1, JAK2, NOS1, APEX1, HSP90AA1, CASR, IL6ST, BRAF, PPARG, LIMK1, MMP12, AKT1, REN, ALDH2, ALOX5, CYP27B1, GUSB, PIK3CA, INSR, NAMPT, CYP2D6, CTSG, PLG, JAK1, PLA2G7, CXCR2, KLK1, MTOR, TUBB1, GCK, MEN1, AKR1B1, GRK2, CYP1B1, AXL, TKT, PGF, STAT3, MMP3, HMOX1, TERT, ERN1, MTTP, MMP9, AGTR1, XIAP, MMP14, IL6, NOS2, CXCR3, RBP4, ABCC1, SLC5A2, FLT4, CYP11B2, PIK3CG, SCN5A, MAPK14, CHRM3, FYN, KCNK3, SLC22A12, F2R, NOD2, HDAC6, MAPK10, TNF, MMP2, APOB, GZMB, ELANE, ANPEP, PLA2G2A, MPO, G6PD, CA4, TYR, KDR, AR, RARA, RET, TYMS, HDAC2, FGFR1, TGFBR1, RARB, ADAM17, PTGS2, EDNRB, PLAT, NR1I3, MAPK1, EDNRA, IDH1, SHH, SRC, SIRT1, TOP2A, SMO, CDK4, TEK, ACVRL1, ADORA2A, CXCR1, SLC5A4, PGK1, EPAS1, HLA-A, CA12, MYLK, BCL2L1, PTPN11, PRKCB, CFTR, NR1H4, DHCR7, CASP1, CYP1A1, MAP2K1, CYP1A2, MIF, ADORA1, PPARA, ASAH1, JUN, TNFRSF10A, F3, CASP3, ACE, PTGS1, TGM2, PDGFRB, DYRK1A, IDO1, TGFBR2, NTRK3, CMA1, PARP1, FLT1, PRKCD, PLAU, TTR, MMP1, MMP7, CTSD, PGR, CA9, MAPK8, PRSS1, FURIN, CXCR4, IGF1R, ESR1, ABL1, EPHX1, EZR, ABCB1, MET, CYP24A1, NOX4, FABP1, HRAS, FGFR3, P2RX7, PRKCA, CREBBP, MAPK3, HSD11B2, STAT1, ERBB2, ARG1, GHRL, TOP1, CYP3A4, HDAC4, SLC5A1, XDH, EIF2AK3, DNMT3A, ADORA2B, PLEC, BMP1, VDR, BRD4, AURKA, KYNU, CYP11B1, HMGCR, PON1, F2, MDM2, MME, NR3C2, KIT, NLRP3, HDAC8, VCP, BIRC3, ABCG2, PTK2, TLR9, HLA-DRB1, GPR35, CSF1R, CCR1, ADRB2, CASP8

Column: mmc7.xlsx-PPI_237_targets-Node_table_of_the_PPI_network_with_the_top_237_drug-disease_targets_exported_from_Cytoscape_software
Genes (235): RBP4, ABCC1, PTGS2, SMO, CASP3, BMP1, HIF1A, PRKCD, MMP7, PSMB8, JUN, EP300, PKM, GHRL, KCNK3, KDR, NR3C1, MTTP, SCN5A, ERN1, MMP12, CXCR3, FGFR1, MPO, TRAP1, AR, PTPN11, PLA2G2A, ALK, HLA-A, JAK2, ERBB2, PLEC, TUBB3, ADAM17, CYP2D6, NTRK1, IL6, TEK, KLK1, HDAC2, BRD4, MEN1, EGFR, MTOR, NOD2, HSP90AA1, TNF, PIK3CA, DPP9, PLA2G4A, BCL2L1, MMP9, CASP1, CSF1R, SHH, CA4, CYP1B1, ALDH2, GZMB, IL2, NLRP3, SLC5A1, TYMS, CASP8, EDNRB, CCR1, TGFBR2, XDH, BRAF, NOS1, RAF1, EPHX1, SIRT1, PPARA, SLC5A2, P2RX7, IDO1, PON1, FGFR3, ADORA2A, DHCR7, CPT1A, CA12, ACVRL1, PTGS1, PIK3CG, REN, TYR, DUSP16, EDNRA, IDH1, HLA-DRB1, PRSS1, FLT3, PARP1, FOLH1, PTPRC, LIMK1, EZR, PLG, EPAS1, FABP1, MMP2, MDM2, ABCB1, ABL1, NR3C2, STAT3, TOP2A, SRC, NOS2, PRKCA, TGFBR1, HMGCR, HDAC4, PPARG, PLAT, CTSD, APEX1, INSR, G6PD, MYLK, MAPK14, FYN, TERT, JAK1, F2R, PGR, CFTR, PRF1, SLC22A12, FURIN, RARB, CA9, FLT1, CA2, MET, ALPL, CYP3A4, NTRK3, ELANE, VCP, SLC22A6, CTSG, GPR35, MAPK8, NR1I3, CXCR4, DNMT3A, HMOX1, NOX4, CYP11B2, MMP8, MMP1, ASAH1, ABCG2, PRKCB, CMA1, HSD11B2, ESR1, ACE, BCL2, CYP1A2, AURKA, MAP2K1, ADORA2B, MAPK3, CASR, PDGFRB, CREBBP, STAT1, CYP24A1, CYP27B1, GUSB, TLR9, FLT4, HRAS, CYP17A1, KDM4C, NR1H4, ADRB2, AKT1, KYNU, PLAU, ARG1, AKR1B1, COL18A1, TGM2, MIF, LDLR, CYP1A1, BIRC3, NAMPT, IL6ST, CHRM3, ALOX5, PGF, APOB, TNFRSF10A, AGTR1, TOP1, TTR, F3, XIAP, ADORA1, GRK2, RET, IGF1R, MAPK1, CXCR2, PTK2, TKT, CYP11B1, KIT, PLA2G7, MMP3, TUBB1, DPP4, HDAC6, ANPEP, PYGL, HDAC8, MMP14, PGK1, DYRK1A, CXCR1, AXL, RARA, EIF2AK3, CDK4, F2, GCK, MME, AVPR2
